Paper: PMC13539606
Source: Rummagene, which extracts columns of genes from supplementary tables. Genes are given as human symbols even where the study used another organism, and not in the table's order.

Column: SupplementaryFile1.docx-13-HLA; SupplementaryFile1.docx-15-HLA
Genes (9): HLA-DPB1, HLA-C, HLA-DRB1, HLA-B, HLA-A, HLA-DPA1, HLA-G, HLA-DQB1, HLA-DQA1

Column: SupplementaryFile1.docx-14-HLA
Genes (8): HLA-C, HLA-A, HLA-DRB1, HLA-DQB1, HLA-B, HLA-DQA1, HLA-DPA1, HLA-DPB1

Column: SupplementaryFile1.docx-16-HLA
Genes (8): HLA-DQB1, HLA-G, HLA-DPB1, HLA-A, HLA-DQA1, HLA-B, HLA-DRB1, HLA-C
